Paper: PMC6604188
Source: Rummagene, which extracts columns of genes from supplementary tables. Genes are given as human symbols even where the study used another organism, and not in the table's order.

Column: 13058_2019_1161_MOESM7_ESM.xlsx-Sheet1-Table_S2_Related_to_Figure_6
Caption: To investigate how combined EGFR-TKI and PHA-**7**  Table S3. 34 clinically relevant genes specifically downregulated after co-treatment with lapatinib and PHA-767491 in Hs578T and SKBR7 cells. (XLSX 10 kb)
Genes (34): ACAP2 ANGPTL4 APAF1 ARID4A CCN2 CRYBG3 DDX3X DIP2C GCNT3 HEG1 HOXC6 JRKL LBH LMBR1L LPCAT1 MITF MLXIP MOCS3 N4BP2L2 NCBP3 PMP22 PRKD3 RANBP2 RASA1 ROCK2 SHOX2 SLC38A2 SMAD6 SNIP1 TIMP3 TNS1 TSC22D1 ZCCHC24 ZFYVE16
